Paper: PMC7750796
Source: Rummagene, which extracts columns of genes from supplementary tables. Genes are given as human symbols even where the study used another organism, and not in the table's order.

Column: main.nxml--Gene_symbol
Caption: (qPCR) were either sourced from published papers or designed with NCBI primer tool (https://www.ncbi.nlm.nih.gov). **Table 1**  Sequences of primers used for real-time quantitative PCRCLDN1JAM2TJP1OCLDNaPi-IIbVDRCALB1ATP1A1ATP5A1WAPNCaSRCACNA1AMUC-2MUC5ACHPRT1TBP
Genes (12): MUC2, ANPEP, MUC5AC, TJP1, JAM2, VDR, HPRT1, CACNA1A, ATP1A1, TBP, CALB1, CLDN1
